Paper: PMC8555437
Source: Rummagene, which extracts columns of genes from supplementary tables. Genes are given as human symbols even where the study used another organism, and not in the table's order.

Column: main.nxml--Gene
Caption: based on Applied Biosystems 7500 Real-time PCR System. The primers which are listed on **Table 2**  Gene-specific primers and GenBank numbers of chickensSGLT1PepT1OCLNZO-1CLDN1MUC2β-Actin
Genes (5): CLDN1, MUC2, OCLN, SLC5A1, TJP1
